Gene lists read by software from the paper's tables and supplementary files (Rummagene). Names were converted to human gene symbols, whatever the organism studied; row order is not kept.

Genes (7): ANGPT2, BDNF, FGF2, LAMA4, PGF, SERPINF1, VEGFA
Column: v1.xml-Table_1-Angiocrine_factors

Paper: PMC2944775
